Paper: PMC4102771
Gene lists read by software from the paper's tables and supplementary files (Rummagene). Names were converted to human gene symbols, whatever the organism studied; row order is not kept.

Column: 13353_2014_Article_213.pdf-3-Gene
Genes (21): ADIPOQ, ADM, BTC, CCN5, CCN6, CSF1, CSF2, CSF3, EDN1, ESM1, FGF18, FGF2, GDF15, GRP, LIF, NGF, NRG1, NTS, OSGIN1, PTN, RETN

Column: 13353_2014_Article_213.pdf-4-Table_1
Genes (10): CXCL8, CXCR2, FAS, FST, IL1A, IL1B, IL34, IL6, PF4, TNF
